Paper: PMC9545636
Gene lists read by software from the paper's tables and supplementary files (Rummagene). Names were converted to human gene symbols, whatever the organism studied; row order is not kept.

Column: IJU-29-741-s001.xlsx-Sheet1-Unnamed_11; IJU-29-741-s002.xlsx-Q_all-Unnamed_0
Caption: SD (10.3 average mutations) and the four patients with PD (20.3 average mutations) (Tables **S2**)  Table S2. Results of non‐synonymous mutations analyzed using next‐generation sequencing  Click here for additional data file
Genes (96): STAT3 DAXX MAP2K1 CUX1 TSC2 RAD50 FANCD2 SMARCB1 BTK PTPN11 CTCF CARD11 PAX5 CIC CBLC MUTYH MAP3K1 PTEN ARID2 CBLB SMARCA4 ETV6 PMS2 ERBB4 TP53 FGFR2 CHEK2 IRF4 MDM2 SMC1A NF1 NTRK3 PRKDC TSC1 IKZF3 AKT2 PALB2 JAK2 TNFAIP3 NRAS NOTCH1 EPAS1 BCOR KMT2C FH TET2 EP300 IL7R NFKBIA BRIP1 ABL1 STK11 U2AF2 CDH1 GNAS KAT6A PIK3R1 MYCL GATA2 BRCA1 NSD1 NTRK1 SF3B1 MYD88 ATRX CDK12 NOTCH2 ARID1B KMT2D KMT2A ERBB2 LRP1B BLM EED GEN1 ALK SMC3 CBL KMT2B NOTCH3 MTOR PTCH1 SETBP1 JAK1 MRE11 CSF3R CREBBP XPO1 HRAS AURKC ERBB3 CDK6 FBXW7 PPM1D DOT1L ATM
